Gene lists read by software from the paper's tables and supplementary files (Rummagene). Names were converted to human gene symbols, whatever the organism studied; row order is not kept.

Genes (239): FTL, IDH1, ZNF419, TMBIM4, NOX4, PEBP1, PRDX1, YWHAE, OTUB1, PGD, HSPA5, NGB, DUSP1, FBXW7, EPAS1, EIF2S1, ABCC1, MAP3K5, ATM, CDO1, SLC2A3, RPL8, RGS4, CDKN1A, MAPK8, PRKAA1, ALOX5, PCK2, IL6, ATG4D, HMOX1, ENPP2, LAMP2, STMN1, SLC7A11, SLC40A1, RRM2, CA9, SETD1B, IFNG, IREB2, BRD4, BAP1, NCOA4, FANCD2, HMGB1, CYBB, GABARAPL2, NF2, HERPUD1, SNX4, PRKAA2, EGLN2, SLC2A1, NCF2, VDAC2, AIFM2, MT3, CAV1, ACO1, HBA1, ATG3, GOT1, GPX4, FH, ZEB1, GCH1, VLDLR, ATF3, HIC1, CEBPG, SP1, BID, EIF2AK4, MAFG, AKR1C2, SQSTM1, ALB, TXNIP, PML, SLC2A6, KEAP1, SLC2A14, DRD4, WIPI2, SESN2, ULK1, MTDH, KRAS, SRC, NFE2L2, SELENOS, PTGS2, FTMT, ASNS, ALOX12B, HIF1A, SLC1A4, SCD, AURKA, ELAVL1, PLIN2, ALOXE3, CHMP6, NOX5, ALOX12, CARS1, FADS2, MAPK9, CDKN2A, TP53, TLR4, PIK3CA, ATG5, GPX2, PANX1, NRAS, FTH1, SLC38A1, MT1G, GPT2, PSAT1, HSPB1, NOX1, CXCL2, ISCU, ARRDC3, CD44, DRD5, HRAS, IL33, ANGPTL7, STAT3, ZFP36, LURAP1L, KLHL24, GDF15, SLC2A12, GCLC, BMAL1, PROM2, BNIP3, LONP1, PRDX6, TSC22D3, DUOX2, SOCS1, GLS2, G6PD, NFS1, HAMP, ACVR1B, GABARAPL1, YY1AP1, WIPI1, MTOR, ALOX15B, JDP2, HILPDA, CISD1, RIPK1, ATG16L1, TXNRD1, SLC2A8, RELA, MAP1LC3A, SRXN1, LPIN1, VEGFA, ATP6V1G2, TRIB3, ANO6, SIRT1, DPP4, SCP2, TP63, MAPK3, DNAJB6, ATP5MC3, MAPK14, ACSL4, MYB, TNFAIP3, SLC7A5, EMC2, SLC1A5, BACH1, RB1, ULK2, GABPB1, HSD17B11, STEAP3, UBC, NNMT, ACSF2, DDIT3, HSF1, ZFP69B, MUC1, MIOX, AKR1C1, JUN, CS, AKR1C3, PHKG2, ID1, ATF4, MAPK1, BECN1, CHAC1, DUOX1, DDIT4, NOX3, FLT3, EGFR, TUBE1, NOS2, CISD2, PLIN4, HNF4A, TGFBR1, LPCAT3, AGPAT3, NQO1, CHMP5, ALOX15, ATG13, TFR2, SLC3A2, OXSR1, CBS, ACSL3, HELLS, SAT1, CAPG, ATG7, TF, TFAP2C, TFRC
Column: aging-14-204073-s001.xlsx-Supplementary_Table_1-Supplementary_Table_1_246_ferroptosis-associated_genes
Caption: markers, their regulatory molecules, as well as associated diseases. In all, 246 ferroptosis-associated genes (**Supplementary Table 1**)

Genes (83): SLC1A4, RRM2, GLS2, EGLN2, TUBE1, YY1AP1, ATF3, NNMT, ACSL4, MT1G, ZFP36, DUSP1, HSPB1, CS, TP63, TXNRD1, AIFM2, MYB, AKR1C3, SLC2A14, ALOX12, MAPK3, HELLS, SRC, CAPG, ALOX15B, MT3, HRAS, NQO1, SRXN1, GPX2, ZNF419, SLC2A1, HSPA5, TFRC, ENPP2, G6PD, NRAS, STEAP3, IL6, FTL, NOX1, SLC7A5, DUOX1, DDIT3, MAFG, PLIN2, AURKA, DNAJB6, NOS2, AKR1C1, ALOX15, SLC7A11, EMC2, SLC38A1, SLC2A6, NOX5, AKR1C2, HAMP, FTH1, NOX4, PML, PTGS2, ZFP69B, ALB, CAV1, CDKN2A, STMN1, SQSTM1, SLC1A5, NCF2, MIOX, HSF1, DDIT4, FADS2, PRKAA2, ABCC1, ASNS, DRD4, RPL8, BAP1, FANCD2, NF2
Column: aging-14-204073-s001.xlsx-Supplementary_Table_3-Supplementary_Table_3_84_ferroptosis-related_differentially_expressed_genes
Caption: markers, their regulatory molecules, as well as associated diseases. In all, 246 ferroptosis-associated genes (**Supplementary Table 1**)

Paper: PMC9134948
